Source: Rummagene, which extracts columns of genes from supplementary tables. Genes are given as human symbols even where the study used another organism, and not in the table's order.

Genes (6): ATF2 JUN SMAD1 SMAD2 SMAD4 SMAD5
Column: 109_2019_1866_MOESM4_ESM.docx-1-Target_Phosphorylation_Site
Caption: Immunohistochemistry of 3**1**  (DOCX 33 kb)

Genes (11): ALPG CDH1 CYC1 ERVFRD-1 ERVW-1 EZR GAPDH GCM1 NR4A2 SERPINE1 YWHAZ
Column: 109_2019_1866_MOESM4_ESM.docx-3-Unnamed_0
Caption: Immunohistochemistry of 3**1**  (DOCX 33 kb)

Paper: PMC7007904
